Paper: PMC9293871
Source: Rummagene, which extracts columns of genes from supplementary tables. Genes are given as human symbols even where the study used another organism, and not in the table's order.

Column: 415_2022_Article_11029.nxml--Upstream_regulator
Caption: upstream regulators in both miRNA and lncRNA analysis are shown in Tables 2 and **3**  From the long non-coding RNA analysis, upstream binding partners are shown along with their target lncRNA. A p value and associated GO terms are shownJDP2miR-338-3pmiR-150-5pTARDBPmir-150PGFFUSDDX58
Genes (5): FUS, JDP2, PGF, RIGI, TARDBP
